Paper: PMC7603718
Source: Rummagene, which extracts columns of genes from supplementary tables. Genes are given as human symbols even where the study used another organism, and not in the table's order.

Column: 12885_2020_7473_MOESM1_ESM.docx-0-Gene; 12885_2020_7473_MOESM2_ESM.xlsx-LUAD_OS_PCA_coef_-_副本-Unnamed_0
Caption: normal tissues. So we obtained the intersection of DEGs from four LUAD transcriptomic datasets (GSE**1**)  Additional file 1: Supplementary Table 1, Coefficients for genes under LASSO regression
Genes (13): GOLM1 ASPM TIMP1 ARHGEF6 ENTREP1 SLC2A1 CYP4B1 SCGB1A1 ECT2 GCNT3 TYMS IGF2BP3 SLC7A5
